Source: Rummagene, which extracts columns of genes from supplementary tables. Genes are given as human symbols even where the study used another organism, and not in the table's order.

Genes (5): ABAT, FMO4, HAGH, PGRMC1, SLC10A1
Column: 41467_2024_55745_MOESM6_ESM.xlsx-Fig_2-Unnamed_50; 41467_2024_55745_MOESM6_ESM.xlsx-Fig_2-Fig_2D

Paper: PMC11696091
